Paper: PMC6054832
Gene lists read by software from the paper's tables and supplementary files (Rummagene). Names were converted to human gene symbols, whatever the organism studied; row order is not kept.

Column: 13321_2018_288_MOESM1_ESM.docx-0-PKMT_Name_Hugo_Nomenclature
Caption: Given the diversity of alternative names for methyltransferases [**1**]  Additional file 1. Additional figures and tables
Genes (49): MECOM, PRDM1, SETD1A, EHMT1, SETD3, NSD3, SETMAR, PRDM15, EZH2, KMT5B, EZH1, SMYD1, SMYD2, SETDB2, PRDM4, SUV39H2, KMT5C, PRDM5, NSD1, PRDM12, NSD2, PRDM7, SETD6, SETD7, SMYD5, PRDM10, KMT2A, KMT2C, KMT2B, SETD2, ASH1L, KMT2E, SETD5, SMYD4, SETD4, PRDM16, PRDM14, PRDM9, PRDM13, SMYD3, SUV39H1, SETDB1, PRDM11, PRDM8, PRDM6, SETD1B, EHMT2, KMT2D, PRDM2

Column: 13321_2018_288_MOESM1_ESM.docx-0-Alternative_common_names
Caption: Given the diversity of alternative names for methyltransferases [**1**]  Additional file 1. Additional figures and tables
Genes (24): SUV39H1, SETD7, SMYD1, PRDM8, PRDM16, EZH1, SETD1A, EZH2, PRDM9, KMT5A, ASH1L, PRDM6, SETD1B, KMT5B, KMT2C, KMT2E, SETDB2, SUV39H2, SMYD2, SETD2, KMT5C, SMYD3, SETDB1, NSD1

Column: 13321_2018_288_MOESM1_ESM.docx-7-Protein
Caption: Given the diversity of alternative names for methyltransferases [**1**]  Additional file 1. Additional figures and tables
Genes (7): EHMT1, KMT5A, SMYD2, EHMT2, KMT5B, SETD7, SMYD3

Column: 13321_2018_288_MOESM1_ESM.docx-8-PKMT
Caption: Given the diversity of alternative names for methyltransferases [**1**]  Additional file 1. Additional figures and tables
Genes (5): KMT2A, KMT5C, NSD1, NSD2, SETD2
